Gene lists read by software from the paper's tables and supplementary files (Rummagene). Names were converted to human gene symbols, whatever the organism studied; row order is not kept.

Genes (1110): ANKRD37, UTP15, PLEKHA3, PITX1, LZTS1, ANO6, HOMER1, KDM6A, CYTH2, SNRNP27, ST3GAL6, NAA50, EIF2A, HECTD2, BAZ1A, PPM1D, RCAN1, IL18, INSIG1, RNF149, PPP1R9A, RAB1A, PEG10, PIP4P1, SYNE1, ATG14, RGPD4, INTS6, SMIM12, TRIM55, DIMT1, KDM5C, NCOA5, NR4A1, SLC19A2, TXNRD1, RNF38, NR4A3, RNF128, MAPK8, MED17, FASTKD2, CENPN, SEC61A1, UBE2D1, CLTC, UBR7, SMCO4, DNAJA4, FABP3, SLC7A5, NME1, NAP1L1, NKRF, NFYA, RASSF8, FAM133B, DDX3Y, PAQR9, HEYL, FAM20B, FRMD8, CSRNP2, TNIK, VGLL4, CSRP3, PPP3R1, SRPK2, GABPB1, TBC1D15, AGFG1, PSMD12, IL6R, B9D1, ABCE1, ATXN1L, METTL1, TNFRSF1A, TSNAX, NCKAP1, GDAP2, UBASH3B, TXLNG, ENDOD1, RAPH1, PTK2, PRKAG2, MARK1, ZNF516, EPC1, BLTP3B, CSRNP1, HSPA1A, SRXN1, CCT2, RBM15B, TP63, MCF2L2, AIRIM, SRSF3, RCC2, LONRF3, CASP3, NANOS1, TBX3, C11orf24, NPNT, TAF1D, WDR1, MYF6, HSF2, PJA2, CCDC149, PKIA, C1orf21, NXT1, PIM1, AQP3, DPM2, PTPN1, SGMS2, MBNL1, ANKRD1, HSP90AA1, SLC16A10, NAMPT, ZNF551, ETS2, BCAP29, MIDN, TOP1, DDX47, NDEL1, DNAJB5, VCL, LIG4, CYP2U1, TP53BP2, ZNF35, H3-5, PMM2, SMG1, IL1R1, NHLRC2, SHISA2, C14orf132, ANGPTL2, BLMH, PICALM, FAM174A, PPP2R2D, SYNCRIP, AFF4, HSPA8, PRKAA2, MRTO4, ADNP2, UBQLN1, ARHGAP5, SLC25A32, RYBP, PLB1, NEDD4L, RGPD5, ATP6V1F, ODC1, PSMA1, TDP1, CNOT9, JAK1, ZNF207, THAP2, EIF2AK3, ZDHHC2, MYRIP, POLR2M, TMEM233, UGCG, TBC1D1, HAUS2, TP53, CNBP, UTP25, RPL7L1, CDH4, SPSB1, MYL12B, RBM15, NR3C1, PCNP, SCYL2, FBH1, FOXP2, CLEC2B, PUS7, MT2A, FBXO30, PABIR1, CHST1, LIX1L, UBXN2A, TENT4A, NOTCH2NLA, MICAL2, LRP12, C11orf96, PPP4R2, DHX33, ZPR1, SMC5, PPP2CB, GAR1, DGKD, TMEM38B, MKRN2, H3-3B, RAN, METTL2B, ZNF622, ATF6, WNT9A, KLF6, QTMAN, USP31, ZBTB21, SH2B3, ATP6V0A2, CTH, PANX1, SERTAD1, KCNC4, PSMD11, IARS1, PPRC1, RHEB, LAPTM4B, GLRA1, LMCD1, HSPA5, NOCT, CHTF8, ZBTB49, SLC39A14, THOC6, ZNF830, ZCCHC8, RMC1, SLC17A5, HLX, MED19, API5, IER2, NIPBL, CCDC136, RAB18, AEN, ADAMTS1, GEMIN4, STAM, DUSP10, USP28, ARL8B, SEMA3C, FAM216A, ZSWIM4, CCL2, B3GALNT2, RCE1, ACTN3, FNDC3B, LARP4, RFLNB, RAB15, NEDD4, IFNGR1, UTP6, ATP11B, CDC73, ZNF706, LYPLAL1, WDR43, TTLL7, USP54, CD68, REXO2, ADAMTS9, RGPD8, MYH9, RAB3GAP1, CHIC2, SMAD1, PPP1R27, DDX52, PRODH, RGPD2, NPM1, PACSIN2, DIAPH1, OSGEP, HSPB8, AEBP2, TMEM11, MAGI1, EIF1AX, GIPC2, PLK3, KIAA1217, CHST15, BBS5, RRAGC, YAF2, LMBR1, ABHD17B, MIEF2, TSLIG3A, SMN1, SLC25A5, ANGPT2, SLC38A1, SSB, CDC37L1, ARFGAP3, DIP2B, EPS15, CCT6A, LRRFIP2, ETF1, SDAD1, DNTTIP2, U2AF1, POLR1C, MYC, SCML2, EYA3, NT5DC3, GATAD2A, BACH1, BNIP2, BCO2, TARDBP, MFSD12, HBP1, FEM1C, RCL1, CPEB4, SLC31A2, DDX18, RNF139, ACBD3, RNF19A, BRIX1, RRAD, SLC35F5, NIFK, ERFE, ABCB4, MAP4K3, NFKBIZ, VMP1, ASCC1, ZNF146, ACSL4, WTAP, JAK2, LRP2BP, PRPS1, SLC4A4, FBXO3, BTG1, GDAP1, SOCS6, C8orf33, OSER1, RNF138, GLUL, KPNA2, CD55, PISD, HIC2, THBD, ESRRG, PYCR1, DUS3L, GPR153, CCDC73, RBM20, POLR1F, PIP5K1A, GDNF, GADD45B, ALYREF, CEBPZOS, NPC1, SESN2, BZW1, JARID2, ZBTB43, HNRNPA0, KDM7A, XPNPEP1, RELT, SOX4, NOAZFP, FRMD6, DAAM2, IL12RB2, RASGEF1B, WIPF3, TMEM54, SRFBP1, MSANTD4, SPTY2D1, RAB21, IL32, ABHD2, EAF1, EEIG1, AAGAB, SLC4A7, TJP2, DUSP4, NLK, LRRC59, NFE2L2, PUS1, CSGALNACT2, MARCHF3, PLEKHB1, ABCC4, ZNF239, CENPP, YRDC, UBE2D3, HNRNPAB, TWNK, SYNJ2, SOX6, RARA, SEC23IP, SDCBP, RAB5A, SOAT1, SH3RF1, TGIF1, TUBB2B, G3BP1, RBMXL1, IER3, MAPK7, LIMS3, STRN3, RABGEF1, FRMD3, SRSF8, ARHGAP24, NMRK2, ATF1, HNRNPC, MED6, SLC16A1, RRAS2, EIF4G2, HOGA1, RRN3, SVIP, GALNT1, IGFN1, ZCCHC10, LPIN1, USP12, CEBPZ, RLF, MPHOSPH10, TRIM54, SIRT1, PLEKHA1, MIS12, CPEB2, ENAH, CDC42EP4, USP47, PTPRE, RNMT, ZFAND5, CELF1, HSPB7, SHB, ACTC1, STK17A, SEPHS2, IVNS1ABP, SLC45A4, CCNY, B3GNT5, CLDN12, PELI1, GPSM2, TGS1, GTF2A1, SATB2, SDC4, IFNLR1, SQSTM1, SENP6, OSBPL9, BLOC1S6, FBXO34, GFOD2, CTBP2, UTP14A, ACVR1, NAP1L5, MAP4K5, VPS37A, E2F6, RIF1, AKIRIN2, TBC1D8, BMP2K, FHL2, GPR157, RIOK1, DIO2, DUSP1, TRAFD1, CLINT1, BMP2, PRKCI, RGPD6, SNIP1, KIF16B, CLCC1, TNPO1, TEAD1, ASB5, WEE1, CBFB, RHOA, ADO, FUBP1, RAPGEF2, TAF5L, CACHD1, CAST, HEY1, POLR3C, GADD45A, BAG3, DNAJB1, PPARGC1A, TLE3, COG5, SRPRB, RNF115, XIRP2, GNL3, CNN1, MFAP1, RUNX1, TAX1BP1, UBE2N, GCNT4, CASK, PBDC1, P4HA1, EIF2B1, TUBB3, ZFP36, FBXO45, PPTC7, SNW1, PUM3, TGFBR1, SNX16, CHSY3, PHTF2, LIMK1, PGF, PLBD1, PKIG, TMA16, C8G, C2orf69, BTG2, EXOC2, ABHD5, ZNF674, TOR3A, EGLN3, ZNF513, GREM1, BLOC1S4, EEA1, FRAT2, UBE2Q2, RNF34, MIB1, PAK1IP1, TMEM185B, VAPA, OTUD1, MTPAP, CCDC12, USPL1, HSPB1, HSPA1L, GOLIM4, DENND5A, SLC7A1, PGGT1B, ZNF281, ERO1A, AMD1, ANKRD12, FBXW7, ABRA, ZC3H15, WWC3, LNX2, RPIA, ZBTB20, UBA2, KRT31, EIF5, ZC3H12A, CD63, GAB2, DDX31, TBC1D23, MFGE8, MED1, RELL1, ARID5A, MCFD2, B4GALT3, PVR, PIK3CA, KLF11, HSPA12A, RND3, JUNB, XBP1, ELF1, ABI1, SAR1A, CTR9, PDK4, B4GALT1, NAA15, UBC, PLK2, MARCHF7, MET, SLC60A2, TRIM63, SMAD3, GSDME, TSPAN5, VPS26A, DNMBP, ZDHHC9, WDR4, YWHAQ, SLC25A33, MAPRE1, ATAD3B, CDK14, SYDE2, SOCS3, NUFIP2, NPTX2, DYNLT1, NOC3L, CCN1, PCDH9, PPP2R5A, B4GALT5, GANC, YTHDF3, PLEKHF2, SGK1, FAM241A, INPP4B, STK17B, SERTAD2, STK3, RSRC2, IDH3A, BEND3, ARHGAP22, REV1, INPP5F, NR2C2AP, RB1CC1, ZBTB10, ZNF774, LRRC8B, TAF9, EGR1, MICALL2, BRD2, FLCN, KATNA1, LTV1, ARL5B, NUDT4B, ERRFI1, RGPD3, CRYAB, TOR1AIP2, CHRDL2, XIRP1, SPAG9, SMPDL3A, PPFIA4, PHLPP2, ESF1, IER5, NCBP2, YOD1, CHMP1B, GAREM1, SLMAP, SEH1L, CCDC59, NSMAF, ECD, NRBF2, KDM6B, FYTTD1, RALGAPA1, ZNF202, CNKSR3, FNIP1, NPR3, YWHAH, STC2, MYOG, CRCP, UBE2W, CRY1, RANBP2, MAFF, LPGAT1, BHLHE40, PXDC1, ADM, SNN, TASOR2, RBMX, CYSTM1, TPST2, CALU, EIF3J, NABP1, PAICS, MXD1, HDAC9, SLCO4A1, PCGF5, PDE12, PPP2CA, KANSL2, PRMT3, CSNK1A1L, SIK1, EFR3A, TIGAR, DHX32, MAST4, RAB3IP, RRP15, IFRD1, RDH13, DHX15, GABARAPL1, FSD1L, NANP, MAT2A, TCF12, USP38, CHD1, TAF7, BCL3, SPRY4, ZNF614, SIAH1, E2F3, BTF3L4, KLHL41, PDE4D, CRK, MAPRE2, ELAC1, ALKBH2, GTPBP4, MAP3K8, GPR4, SPTSSA, AMMECR1L, FNIP2, DENND2B, PPAT, TIMM8A, RFTN1, ATF3, JMJD1C, SLK, ZNF143, LRIF1, ZNF518B, PDE7A, PLEKHB2, RO60, EYA1, SMURF1, CFL2, SLC20A1, PMP22, ARK2N, NDC1, CDK4, LATS1, LRRC2, NUDT4, PLXNA2, NAA25, ITPRIP, ZNF485, SPCS3, G3BP2, ELL2, DNAJB9, ANKIB1, UCK2, DYNLT3, PNPLA8, SMN2, ANKRD13A, ARPP19, POP1, MEX3C, FEM1B, BMAL1, WDR12, AKR1B15, NOP58, KIAA1671, EYA4, TRA2B, PTRH2, RNF103, ZNF800, WDFY1, SMAP1, PRDM2, VCPIP1, CHORDC1, UBIAD1, UTP3, COA7, DDX39A, KIAA0232, ZCCHC2, PELO, KIF21A, ARID5B, OGFOD1, GNA13, PPP1R15A, PNO1, IRS2, TGFB2, SMTNL2, LIMS1, LRRC8A, HEATR1, PURB, ZBTB9, COQ10B, HES4, FBXO28, ZNF639, AGO3, RGPD1, PANK3, NUFIP1, KALRN, PER2, UPRT, ATXN7, ZSCAN22, CD59, SOX9, SMNDC1, CCNYL1, SLC2A12, GYG1, SECISBP2, EIF2S1, FAM110B, GK, GOSR1, SUSD6, NAT9, NSMCE3, SP3, MTMR9, BYSL, PAFAH1B1, ST3GAL5, PFN2, TMCC1, CAMSAP2, DOT1L, ATP13A3, CCT5, KPNA1, DCAF13, PHLDA1, ZNF529, TRMT5, ADRB2, UBXN4, CSNK1A1, HHATL, EIF4E, SLC22A5, IDI1, NOP16, TMBIM6, HBEGF, IPMK, PINX1, ZCCHC17, SDE2, PLEKHO1, NADK, PUS3, DNAJB4, TXLNA, HNRNPH3, APBB2, NUP205, TP53RK, DGKZ, APEX1, SEC24A, SPPL3, CCNJ, TUBB4A, DNAJA1, INTS13, AFG2A, FAM177A1, UQCC4, NFIL3, ELMOD1, SRSF7, CTNNAL1, FAM131A, RASAL2, SMAD2, RBM12, CHD2, SAMD8, ZFY, PSMG1, ZNF507, MARCHF5, THAP12, PPP1R15B, OSBPL8, PTPDC1, DSEL, VMA21, VLDLR, ARF4, RUBCN, HUS1, ITGAV, HSPA1B, UBE2S, MAN1A2, MYO5A, ZNF770, TSC22D2, ZNF326, SLC3A2, MAPK6, TUBB2A, POC1B, SBDS, MAK16, TBL2, CLP1, XPR1, JUND, SELENOI, NIP7, RNF114, TIPARP, RASSF5, ARRDC4, TET3, AZIN1, PI4KB, GPAT3, MPDZ, MAD2L1BP, C4orf54, PRNP, STARD8, FYRD1, KLF5, CORO1C, TAF4B, PPIL4, TIAM2, AP1AR, NCEH1, ITPKC, RAP1GAP2, ZDHHC18, STRN, MTHFD2, POLR1B, DUSP14, GNPNAT1, HMOX1, CLN8, GLRX2, GCLM, ZNF460, CHMP2B, CISH, ACOT9, AP1S2, EIF4A3, HK2, USP2, TMEM60, LANCL2, TRIM38, AP4S1, WRAP53, LYAR, HSPH1, TCP11L2, HIF1A, NUS1, NAB2, CRYBG3, HSPA13, SEMA6D, SERPINE1, MUSTN1, TEX10, RICTOR, AMPD3, NCS1, TFPI, MBNL2, LATS2, CYLD, STRIP2, GEM, MORF4L2, KLHL40, GNPDA1, RETREG1, VGLL2, COLQ, EEF1AKMT2, CEMIP2, SLC11A2, TMED5, LSG1, WDR3, MAP2K3, TNFRSF21, TNFRSF12A, DDX21, ZBTB5, RRS1, MARS2, ZEB1, PRKG1, ARMCX3, SYT7, MTRR, MAFK, RGS2, KIAA0513, IER5L, SIPA1L2, KBTBD8, LIMS4, DDX3X, LYSET, PM20D2, PRELID1, MAFG, NIN, ADAM17, BCL9, NSUN4, FOS, HNRNPA1, SMAD7
Column: aging-12-102653-s004..xlsx-M52-Associated_Ensembl_ID
Caption: muscle (Figure 1). Lists of all genes comprising each module can be viewed in **Supplementary Table 1**

Genes (73): RB1, PDPN, GPD1, PRKAG3, CDK5RAP1, BHLHE41, AK1, OSBPL6, ST13, TLCD4, AFF1, NTPCR, UGT3A1, ATP2A1, NKAIN1, CASQ1, PREP, OTUD4, PTGES3, EEF2K, PHKB, PFKM, DNAJC16, DHX29, CMBL, SLC37A4, KCNJ18, ARHGAP10, PHKA1, DEK, RNF150, UBE2E3, RPS6KA3, UACA, ZFX, CHRAC1, CIPC, PGM1, FHL3, RNF41, PPP3CA, LNPK, RRAGD, RNF157, HJV, PLCL1, PPP1R14C, RPS6KB1, KCNJ12, LMOD1, MAF, ATL2, SGCB, EIF4H, SOS2, CRY2, CDKAL1, PKM, CALCOCO2, ASB2, RTN2, ZFPM2, RAB10, SH3RF2, SSR3, IRF2BP2, NIBAN1, CALML6, TBC1D4, FOXJ3, PHF10, NPEPPS, RCSD1
Column: aging-12-102653-s004..xlsx-M53-HGNC_gene_symbol; aging-12-102653-s004..xlsx-M53-Corresponding_approved_gene_symbol; aging-12-102653-s004..xlsx-M53-Associated_HGNC_ID; aging-12-102653-s004..xlsx-M53-Associated_Ensembl_ID
Caption: muscle (Figure 1). Lists of all genes comprising each module can be viewed in **Supplementary Table 1**

Genes (104): RUFY3, DOCK5, NBPF11, SLC7A6, NBPF9, LMF1, IL18BP, PDGFA, RBBP6, PHYKPL, WDR19, RABL2A, SLC23A2, IFT88, RGL4, COBLL1, RAP2C, RABL2B, ARMCX4, LCAT, BAZ2A, MZF1, ADAT2, TMEM140, BIN3, CLCN6, MAEA, SANBR, SLC16A9, NBPF15, HLA-DQB1, SEMA4A, COMMD5, SNED1, RAB22A, NBPF12, NQO1, TTLL4, TOE1, RSBN1L, NEK3, NSMCE4A, ZNF432, TAF1C, ARHGEF2, ATP13A1, FOXP1, ATP7A, PPHLN1, TRAF1, KHNYN, COL5A3, LPCAT4, ZNF266, ADAMTS17, GOLGB1, OSBPL2, SP140L, CYB561D1, LAMA5, PLD6, NBPF8, SLC35D2, NOL12, LIMA1, ZNF470, TENM1, STOX2, UGGT2, CERS5, PRR3, ZNF557, MOV10, INPP4A, PIGO, ING5, ZNF132, SLC5A6, WDR35, NOL8, LETMD1, UFD1, ADARB1, PIGM, RIPK1, NBEAL2, ZNF276, LGALS8, EOGT, ZNF814, PRKAB1, PPP1R12C, TEP1, GAK, HGSNAT, MAPK8IP3, SPICE1, ZNF250, BRAF, BTD, TRIM4, CDKL1, XPO6, PHLDB2
Column: aging-12-102653-s004..xlsx-M54-HGNC_gene_symbol; aging-12-102653-s004..xlsx-M54-Corresponding_approved_gene_symbol; aging-12-102653-s004..xlsx-M54-Associated_HGNC_ID; aging-12-102653-s004..xlsx-M54-Associated_Ensembl_ID
Caption: muscle (Figure 1). Lists of all genes comprising each module can be viewed in **Supplementary Table 1**

Genes (678): MRPL11, ATP5F1C, TCIM, NETO2, MORF4L1, THAP1, WDR41, PFDN2, TSLIG1, YEATS4, NDUFAF5, POLR2L, C15orf40, CHMP5, CHUK, METTL5, UQCRH, NDUFS4, ZNG1E, SCOC, MRPL50, LMAN1, TSPAN8, RFK, NDUFB6, TXNDC17, IMPA1, MOSMO, MPLKIP, TMEM41A, COA8, ELOC, MRPL17, EIF2S2, NDUFB1, ARL6IP6, KCTD9, MIER3, NME4, MTMR6, FBXL12, CWF19L2, ATP5F1E, BOLA2B, SRP19, COPS4, ZCRB1, PSMB5, ZHX1, HIGD1A, TDRD3, ATP5MG, MRPL15, TRMT10C, HACD1, UBE2V2, UBA3, SF3B5, TOMM22, PIWIL2, UMAD1, DCUN1D5, MRPS14, NOP10, GEMIN6, NDUFA13, SVBP, MTFMT, LARP7, MRPL33, COX6B1, SLC14A1, SCN4B, ASB14, CIBAR1, SSBP1, FAABTP, HIBCH, BOLA2, KPNA5, NDUFC2, FGFR4, DCPH1, TMA7, METTL23, LMAN2L, APLF, IAH1, FDPS, TMBIM4, ACTR10, PFDN4, STMP1, NGLY1, FERRY3, MRPL47, TMEM116, NOL7, MED7, CDADC1, GFOD1, CCDC167, LLPH, H2BC5, SELENOW, ATP5MF, CYB5D2, COX6C, SLC25A26, CDC27, TIPRL, CRYZ, SERF1A, COX7A2, HSPE1, GMNN, PAFAH2, LZIC, RINT1, DRC8, MED4, MED11, COX16, IMMP2L, TRAPPC4, NR4A2, IL15, SOCS5, SDHD, DNAJC12, MOSPD1, ROMO1, STX10, CMC1, RPL26L1, ZCCHC4, NDUFB4, SMYD2, CADM2, ANKMY2, MRPS25, UQCC2, TMEM14B, CRADD, MRPL20, SCN7A, TMEM161B, VPS50, CRLF1, NDUFA3, CEP85L, COA3, UQCRQ, SNRPF, SUB1, COX5B, NUP54, TCEA1, GTF2A2, DDX59, HAT1, HMGCS1, SCFD1, RSRC1, HOXB2, RNGTT, YIPF7, ZNF586, SOD1, COMMD1, GSTO1, MCTS2, CAAP1, OXSM, POP5, UQCR11, GLMN, NDUFA5, RNF13, AK2, EIF4E2, ERGIC2, DAD1, MCEE, TOPORS, HSCB, MRPL45, PARK7, PDP1, ACYP1, GTF3C6, C1orf52, TRIP4, SNAPC1, PCGF1, HIKESHI, ATP5PF, FRY, RIDA, TTC32, SDHAF4, MORN2, NIT2, HSPA14, GABARAPL2, RBIS, TRAPPC13, NDUFAF2, PPA1, INSIG2, DMRT2, PPM1K, GPCPD1, LSM10, SMIM11, ZNG1A, GCSH, IMMP1L, LAMTOR2, NRG4, DNAAF2, OSGEPL1, CMC4, TMEM50B, DPY30, NFU1, TRAK2, PEX13, PPP2R5C, MRPL32, MOB3C, TSN, VPS25, RALA, ERCC8, COA4, TAF11, MISO1, ANKRD35, SS18L1, ABCD3, FAM162A, NUDT15, CGRRF1, NUP37, CAMTA1, POLR2F, MRPL52, PSMC6, TBC1D19, DBF4, SFXN4, COXFA4, RLIG1, CETN3, UNC5B, LOC102723553, APOC1, YAE1, PSMB10, COX7B, TMEM223, TTC19, TRMT61B, ADK, HPF1, MRPL27, TSEN15, GET1, COX7C, FBXO25, DMAC1, SLN, CREM, EMC2, CHCHD1, SMIM30, PHYHD1, COX7A1, PAK1, COMMD3, TMEM126B, SMIM19, SLC16A12, WIPI1, FUNDC1, MNAT1, GPN1, RET, NDUFA2, ATP5MJ, VBP1, KAZALD1, ZUP1, SNRPD1, ARL14EP, ATP5MGL, CMC2, CHCHD5, RWDD1, MBD4, PPA2, IFNAR1, ATG5, BOLA3, YIPF6, SNX4, NDUFB3, THEM4, TIMCC, CCNH, GGPS1, MYNN, PHF6, NDUFA7, HMGN3, MRPL30, ZNG1F, KCNA5, SMDT1, FARS2, NDUFV3, LANCL1, PSMD6, TMEM141, GOSR2, PEX2, TIMM8B, BTBD10, MRPL1, ENPP4, EIF1AY, VTA1, MED30, RBM24, TYW2, C11orf58, MRPS23, PIGP, WARS2, MED28, HSPA4L, ORC4, CHM, LAP3, RSAD2, ASNSD1, TTC33, RBX1, AASDHPPT, OTUD6B, FAM32A, TRMT13, APOLD1, TFAM, PIGK, MLLT3, AKR1B10, ZMAT2, PCBD1, BPNT1, MRPL3, EXOC6, ANGPTL1, SERF1B, ZSWIM7, PCMT1, PPCS, IFT22, MRPL21, NDUFS5, MRPL39, RPF1, STX8, TTC3, ZNF570, MRPL34, PDCL3, KGD4, AMN1, IQCK, ANAPC10, RAD51C, ATAD1, CHURC1, NT5C3A, KYAT3, RIC8B, MRPL48, CCDC174, COQ5, DUS4L, BAG2, SARNP, ICE2, PET100, TMEM69, DPH3, PNPT1, TMEM14C, MCL1, VCF2, IFIT1, SNX5, STAMBP, POMC, EBAG9, CFAP68, MTLN, ZNHIT3, YIPF4, FANCL, DDO, UBE3D, CIAO2A, CCDC7, RPP30, TSPAN31, LSM5, PPIL1, SLIRP, THOC7, GALNT11, TEFM, KRT10, NSMCE2, COPS9, NDUFA12, MDFIC, CCDC126, POLR2J, DNPH1, SNAPIN, WASHC3, DUSP19, OXR1, PARP2, THAP9, ALG14, SPRTN, TRIM23, TATDN3, KBTBD11, TXNL1, COMMD10, PKP1, PCTP, ZNF576, CRIPT, MRPL14, PLGRKT, ABRAXAS2, CHCHD4, MGST3, SERF2, OAT, TZMP1, USP16, PIAS2, THAP5, TMEM126A, ZNF680, STARD3NL, TIMM10, ACOT13, DTWD2, PAX7, NIF3L1, IFI27L1, ESD, ACTR6, RANBP6, CEP70, MTERF3, GON7, CRYZL1, MSTN, IFT74, DBI, BORCS7, LAMTOR4, MTIF3, IMP3, C2orf68, COX20, POPDC3, GNG5, IER3IP1, PTGES3L, MTRF1L, C9orf85, ITGAE, SELENOK, DPM1, PYROXD2, C7orf25, UQCRB, ASB12, ATP5ME, RNF7, GATM, CISD1, EXOSC1, TMEM42, CTNNBIP1, ZNF181, AK6, ATP6V0B, FIS1, ATG3, METTL25, NCOA3, FNBP1L, NDRG4, CWC15, NDUFB9, LRRC40, USP15, PDE6D, DEMA1, ATP6V1D, SDHAF3, COG6, CA11, PTGDR2, NEDD8, GBA2, CCDC90B, CCNB1IP1, NDUFB2, MRPS11, ANAPC13, NTAN1, PIGN, CBX3, SNRPB2, LSM1, PSMC2, IFTAP, TIFA, DCUN1D1, RARS1, MGST2, PCYOX1, LEO1, TMEM106B, CHIC1, ATRAID, MRPS31, ZNF32, AMHR2, DNAJC15, BPHL, INMT, NUDCD2, THNSL1, HDHD2, ASF1A, CAPZA2, MRPL53, UQCRHL, COX7A2L, PAIP2, MRPS28, CEP112, SEC61G, CEP83, MRPL46, CBR1, KRABD2, SPATA24, PPP2R3C, SYAP1, CDC123, NSMCE1, NPHP1, PSMG4, SMIM26, OMA1, TMEM204, CDC16, ZFAND6, ETFRF1, ZW10, MZT1, MRPL13, POLR2K, KIAA1586, TMX2, HEMK2, TMEM9B, COA5, ATP5MK, NDUFA1, PPIC, SETD9, MTM1, UEVLD, SLC12A2, YARS2, COPS5, CNGA1, NDUFAF1, ACYP2, AIMP1, ATP5PD, MRGBP, MRFAP1L1, C1D, TRIAP1, MRPS33, MALSU1, CCDC43, HDDC2, USE1, VAMP5, TM2D1, ATP5IF1, MIX23, UBE2B, DNAJC28, TIMM23, FUNDC2, HS6ST2, TPRKB, TFB1M, GTPBP10, CRBN, UBE2V1, MTRF1, NDUFAF4, FAHD2A, PTGDS, METTL9, NDUFA6, PIGF, ANAPC11, KRR1, TMEM117, RABL3, PCMTD1, EXOC8, GSTA4, BCCIP, SRP9, SYPL1, FBXO48, COA1, BIRC2, PPDPFL, PTRHD1, CDC26, UQCC6, HAX1, EEF1E1, MRPL18, HINT1, NSL1, ELOB, DRAM2, GMCL1, PTS, ARHGAP18, DNAJC19, NUP35, HSD17B12, HIGD1B, NKAPD1, SORD, UCHL3, MRPL51, CHAC2, MAT2B, MRPL36, IFT25, C2orf76, RASGRP3, LAMTOR5
Column: aging-12-102653-s004..xlsx-M55-HGNC_gene_symbol
Caption: muscle (Figure 1). Lists of all genes comprising each module can be viewed in **Supplementary Table 1**

Genes (677): SNX4, SYPL1, MRPL32, HS6ST2, COX20, WDR41, NDUFC2, ZNF570, UBE2V2, RANBP6, GBA2, ELOB, TOPORS, CIBAR1, NKAPD1, NDUFAF5, PEX2, YEATS4, GATM, SCFD1, VBP1, TRAPPC13, MRPL34, MRPL13, IMMP2L, MRPL11, USE1, LARP7, AMN1, CMC4, UQCC2, SELENOW, FAM162A, MCTS2, GTPBP10, TEFM, DMAC1, RIC8B, CHMP5, RBX1, NT5C3A, NDUFS5, FGFR4, MRPS11, TTC19, MOB3C, NUP35, IAH1, EIF1AY, ATP5PD, MLLT3, SNX5, HEMK2, HSCB, POLR2K, VAMP5, EIF2S2, SNRPB2, PTGES3L, BPNT1, COX16, TTC32, MAT2B, ZNF586, SETD9, CYB5D2, CEP83, SPRTN, HSPE1, OTUD6B, CRYZL1, FBXO25, TMEM41A, CRADD, TMEM141, UNC5B, UQCR11, GTF3C6, AK2, TM2D1, ASNSD1, YIPF4, CDADC1, METTL25, INMT, LSM5, PEX13, IMP3, ENPP4, HIGD1B, MRPS23, CETN3, PDE6D, YIPF7, ANKMY2, YAE1, CTNNBIP1, LANCL1, TMEM14B, PCMT1, LEO1, PHF6, PSMB10, TMEM126B, PPP2R5C, NUDCD2, PPM1K, MTERF3, NDUFB3, RSRC1, SELENOK, MISO1, MRPL21, ATAD1, HINT1, FUNDC1, COG6, ZSWIM7, WASHC3, PLGRKT, DNAJC12, C11orf58, MOSPD1, LLPH, EIF4E2, CRBN, GALNT11, PCMTD1, COA1, DUSP19, SMDT1, MGST2, HAT1, MRPL17, LMAN1, CGRRF1, NDUFA13, THEM4, ORC4, MRPL20, CA11, TRMT61B, SLC25A26, NSMCE1, MRPS33, PFDN2, NCOA3, POLR2J, NUP37, CHM, MRPL1, MYNN, PARP2, ATP6V1D, BPHL, ZCCHC4, SNRPF, PTRHD1, TMEM9B, SDHD, PIGK, FERRY3, EXOC6, UMAD1, ZNHIT3, UCHL3, MRPL39, UBE2B, ACYP1, IMMP1L, LSM10, MORN2, TMEM116, POP5, GON7, RPL26L1, ATG3, ATP5MGL, ARL14EP, SCN4B, LAMTOR5, MRPL51, SMYD2, NDUFAF2, NSL1, ACYP2, NRG4, TATDN3, ATRAID, MRPL15, MIX23, HSD17B12, TMEM126A, GGPS1, MRPL47, TMEM14C, SNAPC1, MRPS28, TPRKB, KCNA5, DTWD2, FIS1, BORCS7, DDX59, COA4, SVBP, NOL7, CDC123, MRPL52, LRRC40, ZFAND6, VCF2, NDUFB9, STX8, SRP19, SNRPD1, MBD4, SOCS5, COX7A2, EEF1E1, ADK, DNAJC19, GNG5, HMGCS1, BTBD10, TYW2, MRFAP1L1, ANAPC11, RIDA, CMC2, COX7A1, C1orf52, TRMT10C, KGD4, VPS25, ATP5PF, KRT10, ANKRD35, LAMTOR4, TMEM204, TTC33, UQCRH, ARL6IP6, DBF4, APOLD1, CREM, KRR1, DDO, MCL1, GTF2A2, TIMM23, PCBD1, ROMO1, MRPL30, MTM1, RLIG1, ZUP1, PPDPFL, PPIC, NDUFV3, NR4A2, CRIPT, MGST3, CHIC1, ICE2, ETFRF1, SERF1A, COPS9, IFNAR1, H2BC5, NIF3L1, AASDHPPT, BIRC2, COA8, CHCHD4, RALA, APLF, OXR1, MIER3, NDUFA7, HDHD2, PTGDS, GFOD1, CCDC167, C15orf40, APOC1, CADM2, CEP85L, MRPS31, SMIM26, ZNG1A, PIWIL2, DAD1, CRYZ, MRPL18, SERF1B, PSMG4, TRIP4, PTGDR2, DEMA1, NUP54, VTA1, MZT1, SLC16A12, SFXN4, TCIM, SF3B5, PSMC6, TCEA1, PPA2, NUDT15, RNF13, KBTBD11, MPLKIP, USP16, CCNH, COPS5, FBXL12, CIAO2A, CCDC90B, DNAJC15, TIPRL, COX5B, RWDD1, PARK7, CHCHD5, YARS2, CCNB1IP1, GPCPD1, MRPL36, ERCC8, LAP3, CMC1, ESD, DNAJC28, ATP5MG, SRP9, STX10, COXFA4, MSTN, HACD1, DUS4L, PFDN4, ABRAXAS2, NIT2, PYROXD2, DRAM2, RPF1, SDHAF3, ZHX1, THOC7, UQCRB, EXOSC1, NTAN1, COPS4, MRPL3, ANAPC13, NDUFB4, SUB1, MDFIC, ASF1A, FARS2, SEC61G, POLR2F, ITGAE, PCYOX1, ATP6V0B, ZCRB1, METTL23, DNPH1, TMEM50B, AMHR2, MED28, IFT22, TOMM22, UBE3D, COMMD3, MRPS14, SLN, HSPA4L, PNPT1, HOXB2, NDUFA5, MRPL50, FANCL, SYAP1, CWC15, BAG2, DNAAF2, AKR1B10, OXSM, CBX3, TAF11, EMC2, ATP5IF1, ATP5F1E, MALSU1, DPY30, PSMB5, TMEM106B, KCTD9, ASB14, IER3IP1, TRAK2, NDUFB2, SARNP, PCTP, MED11, ACTR10, PAK1, TMEM117, ATP5MF, GPN1, YIPF6, C9orf85, PDP1, MED4, RAD51C, SCOC, ACOT13, COX7A2L, PPIL1, THAP5, CWF19L2, MTLN, GMNN, ZNF32, FRY, MRPL33, UBE2V1, GET1, ZNG1F, TSPAN31, PAFAH2, CHURC1, CDC26, NSMCE2, METTL9, DCUN1D5, GABARAPL2, TRIAP1, PIGN, TSPAN8, INSIG2, CNGA1, CCDC174, RET, WARS2, IFT74, PPCS, BOLA3, TXNL1, PSMD6, OMA1, KRABD2, OAT, MOSMO, GMCL1, UEVLD, MRPS25, ZNF680, PAX7, SS18L1, DBI, TIMCC, MORF4L1, SOD1, PKP1, AIMP1, CDC27, EXOC8, RBM24, TMEM223, IQCK, COMMD10, MTMR6, HAX1, LZIC, TRMT13, CEP70, FUNDC2, ANGPTL1, RARS1, DRC8, ELOC, TRIM23, SMIM30, DCUN1D1, TDRD3, IFT25, ATP5F1C, TMA7, COX6B1, HIGD1A, KYAT3, FNBP1L, RBIS, DMRT2, TZMP1, RABL3, TTC3, NFU1, ZNF181, TIFA, DPH3, NEDD8, TSN, ATG5, TXNDC17, PTS, FAABTP, ABCD3, MRPL46, TFAM, HIKESHI, COQ5, SLC14A1, CCDC43, UBA3, SMIM19, ACTR6, ANAPC10, NGLY1, TIMM8B, HDDC2, LMAN2L, MTRF1, SPATA24, ARHGAP18, UQCC6, TFB1M, THNSL1, TSEN15, TMEM69, MRGBP, ZW10, CCDC7, HIBCH, MRPL45, RINT1, NDUFA12, COX6C, COA3, RFK, HMGN3, HSPA14, NETO2, NME4, CAPZA2, SMIM11, PIAS2, CHAC2, NDUFA3, KAZALD1, CRLF1, ATP5MJ, RSAD2, NPHP1, ERGIC2, WIPI1, RNGTT, POPDC3, GEMIN6, CEP112, MNAT1, COX7B, KIAA1586, VPS50, BOLA2, PSMC2, COMMD1, NDUFA2, GSTA4, SORD, IL15, CHUK, MTIF3, STMP1, ATP5ME, PAIP2, SLC12A2, SCN7A, HPF1, PPA1, KPNA5, FAM32A, NDRG4, CISD1, C1D, TIMM10, MRPL27, TSLIG1, UQCRHL, MCEE, ATP5MK, IFI27L1, USP15, GOSR2, PDCL3, OSGEPL1, CCDC126, NDUFB6, AK6, FDPS, FBXO48, COA5, MED30, MED7, EBAG9, MRPL53, TMEM42, C2orf76, CAMTA1, PIGF, RASGRP3, SDHAF4, TBC1D19, IFTAP, DPM1, ZNF576, CFAP68, C2orf68, SNAPIN, ZNG1E, NDUFAF4, MTFMT, THAP9, SSBP1, IFIT1, RNF7, POMC, STARD3NL, LSM1, RPP30, PPP2R3C, GCSH, NDUFAF1, SERF2, ALG14, NDUFS4, NOP10, CHCHD1, TMEM161B, NDUFA1, PET100, POLR2L, STAMBP, DCPH1, COX7C, ZMAT2, CAAP1, TRAPPC4, GSTO1, BOLA2B, CDC16, SLIRP, PHYHD1, IMPA1, TMX2, ASB12, CBR1, MRPL48, TMBIM4, NDUFB1, GLMN, NDUFA6, LAMTOR2, C7orf25, THAP1, METTL5, MTRF1L, MRPL14, UQCRQ, PIGP, PCGF1, FAHD2A, BCCIP
Column: aging-12-102653-s004..xlsx-M55-Corresponding_approved_gene_symbol
Caption: muscle (Figure 1). Lists of all genes comprising each module can be viewed in **Supplementary Table 1**

Genes (676): PDCL3, RPF1, COX6B1, CAMTA1, MCL1, CCNB1IP1, LAMTOR2, NDUFA13, AASDHPPT, ATP5MGL, ASB12, PEX13, APOC1, LMAN2L, ZNHIT3, MRPS25, CHCHD5, SERF1B, RNF7, USP16, ATP5PD, DEMA1, CADM2, CHUK, TBC1D19, NDUFA5, DDO, NSMCE1, BOLA3, SOCS5, GMNN, COX16, TTC32, ATP5PF, ATP6V1D, MORF4L1, NDUFB6, ITGAE, NDUFB2, COX7A2, HIBCH, USP15, PDE6D, SVBP, IFT74, HSPA4L, FARS2, ERGIC2, NUP37, NCOA3, ADK, EIF2S2, RABL3, BPNT1, CWF19L2, ATG3, FNBP1L, PSMG4, MRFAP1L1, C1D, ELOC, PPP2R5C, MRPL34, TIPRL, COMMD3, FBXO25, MRPL50, MRPL51, PCBD1, PAX7, DRC8, MRPL13, MRPL11, DCUN1D1, BOLA2B, PARK7, CCDC174, YEATS4, EXOC8, MTIF3, THOC7, NDUFB1, ACOT13, HSPA14, IFNAR1, ZHX1, YARS2, TTC19, HDHD2, C9orf85, MNAT1, GPCPD1, IMMP2L, WIPI1, PCYOX1, PHF6, TMEM14B, NDUFAF2, SMIM26, ENPP4, GCSH, COPS4, IFTAP, ANAPC11, ZNF570, DPH3, MRPL36, DMAC1, CHM, CDADC1, GOSR2, MPLKIP, CCDC90B, UQCRB, SNAPIN, TAF11, C11orf58, EEF1E1, DBI, CTNNBIP1, ACTR6, TSPAN31, DPY30, HAT1, BCCIP, STX8, ZNF586, LLPH, HOXB2, GNG5, EXOSC1, ARL6IP6, SMIM11, IQCK, ZNF32, NDUFA1, ANGPTL1, IAH1, PIAS2, GEMIN6, PIGP, ATP5MK, NDRG4, TMEM41A, TRMT13, DNPH1, TPRKB, RLIG1, OXR1, MAT2B, COX6C, TRIP4, POLR2F, HDDC2, HINT1, CHURC1, MGST2, COX20, NGLY1, KRT10, THAP5, TCIM, ABRAXAS2, TIFA, ATAD1, BAG2, SELENOK, DNAJC19, SRP9, ZUP1, GON7, PPDPFL, TMEM141, RANBP6, UQCC2, CMC4, RIDA, NETO2, GPN1, MRPS11, MTFMT, POLR2L, NDUFV3, COA5, CRYZL1, FAHD2A, TRMT61B, ACYP1, OXSM, OMA1, C1orf52, TIMM10, MRPL18, ATP5MG, CRBN, GBA2, SOD1, NDUFA12, TM2D1, LZIC, TFAM, CHCHD1, MRPS33, SNX4, UQCRH, UQCRHL, NDUFAF4, MALSU1, SCN7A, ZNF181, RASGRP3, COQ5, DNAJC15, MYNN, NDUFC2, ATP6V0B, TZMP1, TMEM223, IMPA1, NIT2, TDRD3, TMEM161B, DMRT2, ACTR10, NDUFA3, GTPBP10, UMAD1, KRABD2, KCTD9, SLC14A1, NDUFS4, SCFD1, CWC15, STARD3NL, ACYP2, ZNF680, HSD17B12, MRPL46, MTERF3, COMMD10, TMEM50B, SERF1A, SORD, STX10, METTL25, PPIL1, DUSP19, PCMT1, WASHC3, APOLD1, MTM1, OAT, TIMCC, AMN1, CDC16, PSMD6, FAABTP, CA11, HIGD1A, DRAM2, PDP1, TCEA1, PTGES3L, PLGRKT, PTGDS, HMGCS1, ATP5MJ, CHIC1, HMGN3, ANKMY2, ATG5, RBM24, ZFAND6, TOPORS, TXNL1, TSLIG1, LAMTOR5, RARS1, YIPF6, NSMCE2, POP5, HIGD1B, MRPS28, HPF1, RALA, PSMB10, MRPS23, MIX23, GGPS1, EMC2, UBE2B, MRPL20, PAIP2, MRGBP, DNAAF2, AK6, LANCL1, KYAT3, NOP10, FIS1, UBA3, NUP54, SSBP1, GLMN, PCGF1, ATP5F1C, GTF2A2, CDC123, SYAP1, MED4, ZNG1F, BIRC2, TOMM22, GFOD1, CYB5D2, ANAPC13, NDUFAF5, DDX59, EXOC6, BORCS7, CHMP5, HS6ST2, MRPL53, EIF1AY, SMIM19, ICE2, NPHP1, MDFIC, SMIM30, SUB1, SLIRP, NDUFA2, UQCC6, CFAP68, AMHR2, OSGEPL1, NTAN1, SDHAF3, RINT1, METTL5, MRPL52, LAMTOR4, ZNG1E, RIC8B, APLF, MRPL33, IL15, LSM1, MRPL47, RWDD1, PIGN, DTWD2, CCDC167, MZT1, MRPL1, ARL14EP, KRR1, GMCL1, NDUFAF1, PPCS, MED30, TRIAP1, FRY, AIMP1, SYPL1, UBE2V1, SEC61G, MTRF1, CRYZ, SLC25A26, INMT, CEP83, KGD4, DPM1, MTRF1L, TXNDC17, CBR1, FDPS, CEP112, POLR2K, TYW2, HSPE1, ATRAID, LMAN1, COMMD1, LRRC40, NT5C3A, LSM5, RSAD2, TMEM14C, MISO1, ATP5F1E, PTGDR2, IFI27L1, TSEN15, IFT22, CAPZA2, UQCR11, BPHL, TSN, VBP1, PSMB5, NEDD8, MRPL30, SETD9, NDUFB3, KPNA5, SDHD, NDUFB4, PPM1K, TRMT10C, RPP30, DAD1, LARP7, DCUN1D5, ATP5IF1, DUS4L, MLLT3, UBE3D, SNRPF, COA4, YIPF4, PPA2, MTLN, WARS2, OTUD6B, NRG4, RNGTT, TTC3, CIBAR1, PIGF, RSRC1, UQCRQ, RAD51C, ERCC8, MRPL3, FGFR4, COPS5, MCTS2, MRPL14, SPATA24, CETN3, CEP85L, CDC26, TRAK2, NFU1, RET, HACD1, GET1, CRADD, DBF4, PHYHD1, FBXL12, NKAPD1, SELENOW, TMEM9B, SNRPB2, TEFM, SF3B5, MSTN, KIAA1586, ABCD3, DNAJC28, CHCHD4, RNF13, NDUFA6, ALG14, MED7, COA8, PIWIL2, PAFAH2, VCF2, UEVLD, DNAJC12, ELOB, LEO1, C2orf68, NOL7, TFB1M, WDR41, RPL26L1, CCNH, PET100, COX7A2L, PCTP, MRPL32, TMEM116, CAAP1, MORN2, NUDCD2, STMP1, NDUFS5, TMEM126A, POMC, BOLA2, TMEM126B, INSIG2, HAX1, TATDN3, CCDC126, TMEM42, COA1, YAE1, COX7C, PFDN4, TMEM69, PTRHD1, VPS25, METTL23, KAZALD1, RFK, UNC5B, ZSWIM7, AKR1B10, SCN4B, PFDN2, MRPS14, BTBD10, SNX5, SNRPD1, CHAC2, ZW10, ATP5MF, TMEM117, FANCL, NDUFA7, CDC27, PAK1, HSCB, TTC33, MCEE, MRPL39, ESD, PEX2, VAMP5, TMEM204, TMX2, PIGK, KBTBD11, VTA1, PPIC, PYROXD2, SRP19, GSTO1, CMC2, YIPF7, ROMO1, IMP3, ZNG1A, PARP2, PSMC6, THAP9, TIMM8B, CGRRF1, ANAPC10, TSPAN8, AK2, RBX1, NSL1, POPDC3, EBAG9, CNGA1, LSM10, MRPL17, ZCCHC4, FAM32A, SFXN4, PTS, MED11, MRPL21, TIMM23, ANKRD35, IMMP1L, STAMBP, ASNSD1, MIER3, TRAPPC4, CRIPT, HEMK2, NME4, MED28, COX5B, EIF4E2, MOSMO, TRIM23, SMYD2, TRAPPC13, SS18L1, SLC12A2, MRPL15, COG6, MRPS31, KCNA5, ZNF576, H2BC5, POLR2J, C2orf76, CMC1, MRPL48, TMA7, METTL9, SPRTN, C7orf25, IFIT1, ZMAT2, NUP35, GSTA4, SNAPC1, MGST3, CCDC43, CIAO2A, RBIS, ARHGAP18, PPP2R3C, GALNT11, IFT25, FAM162A, C15orf40, FUNDC2, SERF2, TMEM106B, GABARAPL2, TMBIM4, CEP70, COX7A1, SLN, ATP5ME, COPS9, MOB3C, MTMR6, SLC16A12, IER3IP1, NIF3L1, SARNP, UCHL3, COX7B, USE1, FBXO48, MOSPD1, MRPL27, PKP1, CREM, UBE2V2, SMDT1, SDHAF4, FUNDC1, CCDC7, MRPL45, NUDT15, CRLF1, VPS50, DCPH1, SCOC, GATM, ORC4, THAP1, THNSL1, NDUFB9, THEM4, ETFRF1, LAP3, ZCRB1, ASF1A, CISD1, PSMC2, PPA1, PCMTD1, COXFA4, COA3, FERRY3, MBD4, ASB14, GTF3C6, CBX3, HIKESHI, PNPT1
Column: aging-12-102653-s004..xlsx-M55-Associated_HGNC_ID; aging-12-102653-s004..xlsx-M55-Associated_Ensembl_ID
Caption: muscle (Figure 1). Lists of all genes comprising each module can be viewed in **Supplementary Table 1**

Genes (18): KPNA4, USP10, ZBTB44, ZNF106, TTC27, PURA, ANKH, ROCK2, PPP2R5E, SETBP1, NUP58, UBE3A, PTP4A1, DDX6, FHIP1A, WASL, FAM53C, BRD10
Column: aging-12-102653-s004..xlsx-M56-HGNC_gene_symbol; aging-12-102653-s004..xlsx-M56-Corresponding_approved_gene_symbol; aging-12-102653-s004..xlsx-M56-Associated_HGNC_ID; aging-12-102653-s004..xlsx-M56-Associated_Ensembl_ID
Caption: muscle (Figure 1). Lists of all genes comprising each module can be viewed in **Supplementary Table 1**

Genes (7): BST2, TCF15, CA4, TMEM88, KANK3, GPIHBP1, PCDH12
Column: aging-12-102653-s002..xlsx-M7-Unnamed_1
Caption: of hub genes and predicted transcriptional regulators for each pertinent module are given in **Supplementary Table 4**

Genes (8): DYRK1A, CLIP1, ANKRD17, ALPK3, SPEN, HNRNPU, AUTS2, FLNC
Column: aging-12-102653-s002..xlsx-M8-Unnamed_1
Caption: of hub genes and predicted transcriptional regulators for each pertinent module are given in **Supplementary Table 4**

Genes (35): SLC25A4, UQCRC2, ATP5MC3, NDUFC1, NDUFA9, ATP5F1B, MRPS7, NDUFS8, DLD, PDHB, ATP5PB, GOT2, NDUFAB1, EIF3K, COX4I1, ATP5F1A, SDHC, SUCLG1, NDUFS3, PHB1, COQ9, CHCHD3, CYC1, UQCRFS1, COX5A, VDAC3, COX8A, NDUFB10, GHITM, NDUFS6, ATP5MC1, NDUFA8, FH, SDHB, NDUFS2
Column: aging-12-102653-s002..xlsx-M9-Unnamed_1
Caption: of hub genes and predicted transcriptional regulators for each pertinent module are given in **Supplementary Table 4**

Genes (23): ANKRD29, LHFPL6, MPZL1, PLEKHH2, ADD3, GNG2, TRAM1, NOVA1, LAMA3, CD34, EBF1, PLSCR4, DDR2, HNMT, SEPTIN8, DOCK1, PKD2, CCND2, NLRP1, FYN, HSD17B11, PTPRA, SH3BGRL
Column: aging-12-102653-s002..xlsx-M10-Unnamed_1
Caption: of hub genes and predicted transcriptional regulators for each pertinent module are given in **Supplementary Table 4**

Genes (13): CUL4B, CMTR2, MGME1, ZNF133, ZSCAN26, PEX1, KBTBD3, KLHL28, PIKFYVE, ZNF519, MRTFB, SLC46A3, MBTD1
Column: aging-12-102653-s002..xlsx-M15-Unnamed_1
Caption: of hub genes and predicted transcriptional regulators for each pertinent module are given in **Supplementary Table 4**

Paper: PMC6977671 (part 9 of 10)
